Paper: PMC12177919
Gene lists read by software from the paper's tables and supplementary files (Rummagene). Names were converted to human gene symbols, whatever the organism studied; row order is not kept.

Column: es5c00844_si_003.xlsx-Normalized_gene_expression_data-Gene_symbol
Genes (16): AHR CCDC93 CD36 CLSTN1 FABP4 GRAMD4 OTX1 PCBP3 PKP3 PPARA PPARG SETD1A SHANK1 SMARCA2 THRA THRB
